Paper: PMC7762074
Gene lists read by software from the paper's tables and supplementary files (Rummagene). Names were converted to human gene symbols, whatever the organism studied; row order is not kept.

Column: nanomaterials-10-02432.nxml--Formulation_Code
Caption: rate (Y5) and percentage loss of TEAC (Y6), as shown in Table 3 and **Table 4**  The particle size increase (%), poly dispersity index (PDI), Trolox equivalent antioxidant capacity (TEAC) loss (%), zeta potential (ZP) and the quercetin (QU) encapsulation efficiency (EEQU) (%) of the prepared liposomesF1F2F3F4F5F6F7F8F9F10F11F12F13F14F15
Genes (10): F11, F2, F9, ATP5PF, F5, F10, F8, F12, F7, F3
